Gene lists read by software from the paper's tables and supplementary files (Rummagene). Names were converted to human gene symbols, whatever the organism studied; row order is not kept.

Genes (22): PABPN1, RNF182, HNRNPD, ATG5, FMR1, NEDD4, STUB1, MDM2, NEDD4L, LRRK2, ATG7, ZFP36, USP11, TRIM71, TRIM32, TRAF6, TRIM25, FBXW7, SMURF1, TRIM59, PINK1, HTT
Column: cells-11-04062.nxml--RNA_or_Proteins

Paper: PMC9777292
